Paper: PMC4641642
Gene lists read by software from the paper's tables and supplementary files (Rummagene). Names were converted to human gene symbols, whatever the organism studied; row order is not kept.

Column: pone.0142229.s010.xls-AP2-GeneSymbol
Caption: List of modules and their genes in cervical cancer.Modules identified in cervical cancer samples. Each spreadsheet contains the differentially expressed genes regulated by the identified set of transcription factors found to co-occupy their promoters.(XLS)  Click here for additional data file
Genes (181): ABHD3 ABHD5 ACTA2 ADD1 ADGRG1 ANXA2 ANXA3 ANXA6 AP5S1 ARL6IP1 ASF1B ASS1 ATG3 ATP2B4 AUNIP BCL3 BIRC3 BRCA2 BST2 C1GALT1 C3orf18 CALHM2 CAPN2 CAVIN1 CAVIN3 CCN1 CCNF CCT5 CDC20 CDC7 CDK2 CDKN2A CHEK1 CHEK2 CIB1 CKS1B CKS2 COL5A1 COQ2 COX5A CSRP1 CSTF2 CXCL8 DAB2 DDHD2 DDIT4 DDR1 DHFR DNMT1 DPP3 DSN1 EFNA1 ELF4 EPB41L4B ETFA EXOC5 FANCA FERMT2 FIS1 FN3KRP GALNT11 GARRE1 GATA2 GGCT GNG11 GPX1 GPX7 GSTP1 GYPC HACD2 HEY2 HMCES HNRNPF HPRT1 IER5 IFT88 IL4R ING2 IRF1 ISG15 ITPKC ITPR3 JOSD1 KIF20A KLF13 KRT19 LAMB2 LAMB3 LAPTM4A LDHA LTBP3 MAP2K1 MAP3K12 MAP4 MAPK9 MCM2 MCM3 MCM6 MED16 MELK MET MSRB2 MST1R MSX1 MT2A MTHFS MUC1 MYG1 MYO10 MYO1E NEIL3 NEK2 NMI NOP53 NPC1 NQO1 ORAI3 OSBPL2 OXSR1 PALS1 PANX1 PARP1 PBK PDCD10 PHLDA2 PIP4K2B PKMYT1 PKP2 PLAU PLEK2 PLEKHA5 PLK3 PLOD2 POLR1G POMT1 PPP4R1 PPT2 PSMB9 PSME2 PSMG1 PTH1R PUDP RASGRP2 RBM47 RESF1 RNF13 RNF141 RRM1 RRM2 RUNX1 S100A6 SAMHD1 SASH1 SDC4 SEMA3F SESN1 SETBP1 SH2D4A SHB SHCBP1 SIK1 SLC20A1 TAGLN2 TAP1 TFRC THYN1 TICAM1 TMC6 TNFAIP1 TNFAIP2 TNFRSF10B TOP2A TTC3 TUBG1 VDAC1 WDR55 XRCC4 ZFTA ZNF248 ZNF862 ZSWIM8

Column: pone.0142229.s010.xls-MAXCEBP-GeneSymbol
Genes (893): AAGAB ABCA7 ABCG2 ABHD3 ABHD5 ACOT13 ACOT7 ACP1 ACTA2 ACTC1 ACTL6A ACTR3 ADAM22 ADAMTS1 ADARB1 ADGRA2 ADGRA3 ADGRG1 ADGRG6 ADGRL1 ADIPOR1 ADK ADSS2 AGA AGPS AK2 AMPD2 ANKEF1 ANXA2 ANXA3 ANXA6 AP1S1 AP1S2 AP5S1 APOBEC3B APOL6 APOO ARAP2 ARF6 ARHGAP10 ARHGEF10 ARHGEF16 ARHGEF17 ARL1 ARL3 ARL6IP1 ARPC2 ASCC3 ASF1B ASMTL ASPM ASS1 ASTN2 ATAD2 ATF3 ATG3 ATG5 ATP1A1 ATP2B4 ATP6V1A AUNIP AURKA AURKB AXL B4GALT3 B4GALT4 BACH1 BAK1 BBS1 BCAR3 BCL10 BCL2L11 BCL3 BDH2 BIN1 BIRC3 BIRC5 BLM BMERB1 BORA BPNT2 BRCA1 BRCA2 BRCC3 BRIP1 BST2 BTN3A3 BUB1 BUB1B C1GALT1 C3orf18 C4orf46 CALD1 CALHM2 CAP2 CAPN2 CARMIL1 CASC3 CASD1 CASP3 CAT CAVIN1 CAVIN3 CBLC CCDC92 CCHCR1 CCN1 CCNA2 CCNB1 CCNB1IP1 CCNB2 CCNF CCT5 CD248 CD2AP CD58 CDC20 CDC25A CDC50A CDC6 CDC7 CDC73 CDCA8 CDK1 CDK2 CDK20 CDK2AP2 CDKN2A CDV3 CENPA CENPE CENPI CENPN CENPU CEP43 CEP55 CEP72 CEP85 CETN2 CGGBP1 CHAF1A CHEK1 CHEK2 CHMP1B CHN1 CHST10 CIB1 CIITA CILP CINP CIRBP CISD1 CIT CKLF CKS1B CKS2 CLEC3B CLIC1 CMC2 CNIH1 CNIH4 COL5A1 COL5A3 COMMD4 COPB2 COQ2 CORO1C COX17 COX5A CREB3L2 CRY2 CSNK1D CSRNP2 CSRP1 CSTF2 CSTPP1 CTSF CXCL8 CYCS CYRIB DAB2 DCLRE1A DCLRE1B DDHD2 DDIT4 DDR1 DDX39A DEAF1 DEK DENND1B DENND5A DEPDC1 DERL1 DES DEXI DHCR24 DHFR DIAPH1 DIAPH2 DNA2 DNAJA1 DNAJB2 DNAJC9 DNMT1 DNPH1 DONSON DPP3 DSCC1 DSG2 DSN1 DSTYK DTL DUSP10 DYNC2H1 E2F8 EBP ECI2 EDEM1 EEF1AKMT3 EFCAB11 EFHC1 EFNA1 EGR1 EGR2 EHD4 EID1 EIF2S1 EIF3G EIF3L EIF4A3 EIF4B EIF4E EIF4EBP1 EIF5 ELF4 ELK4 EMC1 EML2 EML4 EMP2 ENG ENTPD7 EPB41L4B EPHA2 EPN2 EPN3 EPPK1 ERAP1 ERO1A ESD ESPL1 ETFA ETS2 EXO1 EXOC2 EXOC5 EZH2 EZR F11R FABP6 FAM53B FANCA FANCG FANCI FASTKD5 FAT1 FBLN5 FBN1 FEN1 FERMT2 FGFR1 FIS1 FKBP10 FKBP9 FN3KRP FNBP1 FOS FOXE1 FOXL2 FRAT2 FSTL1 FXYD1 FYB1 FYN FZD2 FZD4 GALNT11 GAREM1 GARRE1 GART GAS6 GATA2 GCH1 GGCT GGH GINS2 GINS4 GJB3 GLI1 GLRX2 GLRX3 GLS GMPS GNG11 GOLGA7 GOLT1B GOT1 GPD2 GPER1 GPR157 GPX1 GRB2 GSPT1 GSTA4 GULP1 GYPC H1-2 H2AC11 H2AC17 H2AC6 H2AC7 H2AX H2AZ1 H2BC12 H2BC5 H2BC9 H3C10 H4C8 HACD2 HACD3 HAT1 HAUS4 HCAR3 HCCS HDAC5 HDGF HECTD4 HELLS HEY2 HIF1A HJURP HK2 HMCES HMMR HNMT HNRNPA0 HNRNPAB HNRNPF HOOK2 HOXA11 HPGD HPSE HSD11B2 HSD17B14 HSPA12A HTATIP2 HTRA1 ICAM1 ICMT IDH2 IER2 IER3IP1 IER5 IFFO1 IFI35 IFI6 IFIH1 IFT88 IGFBP6 IL11RA IL1A IL4R ILF2 IMP3 INAVA ING2 INPP5A INTS3 INTS7 IRAK1 IRF1 IRF9 ISG15 ISG20 ISG20L2 ITCH ITGA2 ITPKC ITPR3 JOSD1 JPT1 JUN JUND KANK2 KANK3 KAT6B KCNK1 KCTD5 KDM4B KHDRBS3 KIAA0232 KIDINS220 KIF11 KIF14 KIF18A KIF20A KIF2A KIF2C KIF4A KIFC1 KLC1 KLF13 KMT5B KNTC1 KYNU LAGE3 LAMB3 LAP3 LAPTM4A LARP6 LDHA LDLR LDOC1 LEPROTL1 LGALS1 LGMN LIG1 LIPT1 LLGL2 LMAN1 LOC728392 LONP2 LPAR2 LPCAT1 LRRC8B LSR LTBP3 LTBP4 LYN LYRM9 MACROH2A1 MAD2L1 MAP2K1 MAP2K3 MAP3K12 MAP3K9 MAP4 MAPK10 MAPK9 MARCHF5 MCM10 MCM2 MCM3 MCM6 MCM7 MCTS1 MDFIC MEIS1 MELK MET MICALL2 MICB MIS18A MIS18BP1 MKI67 MPHOSPH6 MRPL11 MRPL3 MRPL35 MRPL42 MRPS11 MRPS12 MRPS15 MRPS30 MRPS7 MSH2 MSRB2 MST1R MT1F MT1X MT2A MTHFD1 MTHFD2 MTHFS MUC1 MX1 MXRA7 MXRA8 MYCBP MYG1 MYH10 MYO10 MYO1B MYO1E N4BP2L2 NAA50 NADK NAMPT NAPG NAXD NCAPG NCAPG2 NCAPH NCBP1 NCDN NCK1 NCOA3 NDC1 NDC80 NDST2 NEDD4L NEIL3 NEK1 NEK2 NEK3 NES NETO2 NISCH NMI NOL12 NOP53 NPC1 NPDC1 NQO1 NR2F1 NR2F2 NRAS NRXN2 NSD2 NSMF NUBP1 NUDT1 NUDT21 NUMA1 NUP210 NUP85 NUSAP1 NXT2 OAS1 OAS3 OAZ2 OGG1 OIP5 ORAI3 ORC1 OSBPL2 OSBPL3 OSMR OSR2 OSTF1 OXSR1 P2RX5 P3H1 PACRG PAK1 PALS1 PANX1 PAQR4 PARP1 PARVA PBK PBXIP1 PCK2 PCLAF PCNA PCOLCE PDAP1 PDCD10 PDCD4 PDE2A PDSS1 PDZD8 PEBP1 PEX13 PFDN6 PFKP PGK1 PGRMC2 PHF10 PHKA1 PHLDA1 PHLDA2 PHLDB1 PIGA PIGZ PIK3CA PIMREG PIP4K2B PKD1 PKD2 PKIG PKMYT1 PLAU PLCL2 PLCXD1 PLEK2 PLEKHA5 PLGRKT PLK3 PLK4 PLOD2 PLPP1 PLPP2 PLSCR1 PLXDC1 PNMA1 PNO1 PNP PNPO PODXL POGZ POLA1 POLE3 POLQ POLR1G POLR2D POMT1 PPM1F PPP1R2 PPP3CB PPP3CC PPP4R1 PPP4R3A PPT2 PRC1 PRELID3B PRIM1 PRRG4 PSMA5 PSMA6 PSMA7 PSMB2 PSMB5 PSMB7 PSMB8 PSMB9 PSMC3 PSMD11 PSMD12 PSMD14 PSMD2 PSME2 PSMG1 PTBP3 PTER PTPRK PTTG1 PUDP PVR RAB20 RAB5IF RABIF RAD51 RAD51C RALA RANBP1 RAPGEF3 RASGRP2 RBM47 RBM5 RBPJ RER1 RESF1 REXO2 RFC4 RFX5 RGL1 RGS10 RHOBTB1 RIDA RMDN3 RNASEH1 RNASEH2A RNF13 RNF141 RNF19B RNF43 RPA3 RPE RPL23 RPL34 RPL39L RPN1 RPN2 RPRD1A RRM1 RRM2 RRP15 RSAD1 RTCA RTL8C RUNX1 RWDD2A S100A6 SAFB2 SAMHD1 SAR1B SASH1 SCARA3 SDHB SEC23B SEC31A SELENOT SEMA3F SENP2 SERP1 SESN1 SETBP1 SETMAR SGCE SGPL1 SH2D3A SH2D4A SHB SHCBP1 SIDT2 SIK1 SIK3 SIPA1L3 SIVA1 SKA1 SKAP2 SLBP SLC16A3 SLC20A1 SLC25A40 SLC25A5 SLC26A6 SLC27A2 SLC29A3 SLC31A1 SLC35A2 SLC35A3 SLC38A1 SLIT2 SMARCC2 SMC1A SMC4 SMG6 SMPD1 SNAPC1 SNRNP25 SNRPB SNRPD1 SNRPG SNX10 SOAT1 SOCS2 SOD2 SP140L SPAG1 SPAG5 SPC25 SPRING1 SPTSSA SRF SRPK1 ST3GAL2 STAT1 STAT5B STIL STK17A STK17B STX18 STX7 STYK1 SUOX SUPT20H SYNRG SYT11 SYT17 TACO1 TACSTD2 TAGLN TAGLN2 TAP1 TAP2 TBC1D16 TBC1D22A TBX3 TCEAL4 TCF12 TCF21 TDP1 TERF2IP TFAP2A TFDP1 TFE3 TFG TFRC TGFB1I1 THRA THYN1 TIGAR TIMM17B TIMP3 TJP1 TJP2 TM4SF1 TMC6 TMCO1 TMEM106C TMEM14B TMEM165 TMEM231 TMEM51 TMEM97 TMPO TNFAIP1 TNFAIP2 TNFAIP3 TNFRSF10B TNKS TNS2 TOM1L1 TOP1 TOP2A TOP6BL TOPBP1 TOR1B TRAF2 TRAF3IP2 TRDMT1 TRIOBP TRIP11 TRIP13 TSLIG2 TSPAN1 TSPAN31 TSPYL2 TSPYL4 TTC28 TTC3 TTK TTLL3 TUBA1A TUBG1 TUBG2 TUBGCP4 TXNIP TYMS UAP1L1 UBE2C UBE2D3 UBE2S UBL3 UBR7 UCHL5 UCK2 UMPS UNG UQCRB USP11 USP18 USPL1 VAMP5 VAPA VAT1 VDAC1 VDR VIM VPS28 VRK1 VRK2 WDFY3 WDHD1 WDR13 WDR55 WDR6 WDR76 WFS1 XRCC4 YAP1 YPEL5 YWHAH YWHAZ ZCCHC24 ZDHHC17 ZEB1 ZFP2 ZFP36 ZFP36L2 ZFTA ZMIZ1 ZMYND11 ZNF165 ZNF202 ZNF443 ZNF510 ZNF862 ZSWIM8 ZWILCH ZWINT

Column: pone.0142229.s010.xls-E2FNFY-GeneSymbol
Genes (675): AAGAB ABCA7 ABCG1 ABCG2 ABHD5 ACOT13 ACOT7 ACP1 ACTA2 ACTL6A ADARB1 ADD1 ADIPOR1 ADK ADSS2 AGA AGPS AK2 AMPD2 ANKEF1 ANXA2 ANXA6 AP1S1 AP1S2 APOBEC3B APOL6 APOO ARF6 ARHGAP10 ARHGEF10 ARHGEF16 ARL1 ARL3 ARL6IP1 ARPC2 ASF1B ASMTL ASPM ASTN2 ATAD2 ATG3 ATG5 ATP6V1A AUNIP AURKA AURKB BACH1 BAK1 BAX BBS1 BCL10 BCL2L11 BIRC3 BIRC5 BLM BMERB1 BORA BPNT2 BRCA1 BRCA2 BRCC3 BRIP1 BST2 BTN3A3 BUB1 BUB1B C1GALT1 C3orf18 C4orf46 CALD1 CAT CAVIN1 CAVIN3 CCDC92 CCHCR1 CCN1 CCNA2 CCNB1 CCNB1IP1 CCNB2 CCNE1 CCNF CCT5 CD58 CD82 CDC20 CDC25A CDC50A CDC6 CDC7 CDC73 CDCA8 CDK1 CDK2 CDK2AP2 CDKN2A CDKN3 CDV3 CENPA CENPE CENPF CENPI CENPM CENPN CENPU CEP43 CEP55 CEP85 CETN2 CFH CGGBP1 CHAF1A CHAF1B CHEK1 CHEK2 CIB1 CIRBP CISD1 CIT CKLF CKS1B CKS2 CMC2 CNIH1 CNIH4 COL5A1 COL5A3 COMMD4 COPB2 COQ2 CORO1C COX17 COX5A CREB3L2 CRY2 CSRP1 CYB5R4 CYCS CYRIB DCLRE1B DDHD2 DDIT4 DDX39A DEK DENND5A DEPDC1 DERL1 DEXI DHCR24 DIAPH1 DLGAP5 DNA2 DNAJA1 DNAJC9 DNMT1 DONSON DPP3 DSCC1 DSN1 DTL DUSP10 E2F8 EBP ECHDC1 EDEM1 EEF1AKMT3 EFCAB11 EFHC1 EFNA1 EGR1 EHD4 EID1 EIF2S1 EIF3L EIF4B EIF4E EIF4EBP1 EIF5 ELK4 EML2 EML4 EMP2 ENTPD7 EPB41L4B ERAP1 ERCC6L ERO1A ESD ESPL1 ETFA ETS2 EXO1 EXOC2 EXOC5 EZH2 EZR F11R FANCA FANCG FANCI FARP2 FAT1 FBXL12 FEN1 FERMT2 FOS FYN FZD2 FZD4 GALNT11 GAREM1 GART GATA2 GCH1 GGCT GGH GINS1 GINS2 GINS4 GLCE GLI1 GLRX2 GLS GMNN GMPS GOLT1B GOT1 GPD2 GPX1 GSPT1 H1-2 H2AC11 H2AC17 H2AC6 H2AC7 H2AX H2AZ1 H2BC12 H2BC5 H2BC9 H3C10 H4C8 HACD3 HAT1 HAUS4 HCCS HDGF HELLS HEY2 HIF1A HJURP HK2 HLA-B HLA-DRA HMCES HMGB3 HMMR HNRNPA0 HNRNPAB HNRNPF HPSE HSD11B2 HTATIP2 HTRA1 ICAM1 ICMT IDH2 IER2 IER5 IFFO1 IFI6 IL11RA IL4R ILF2 IMP3 ING2 INPP5A INTS3 INTS7 IRF1 IRF9 ISG20 ISG20L2 ITCH ITPKC ITPR3 JOSD1 JPT1 JUN JUND KANK3 KAT6B KCNK1 KCTD5 KDM4B KIAA0232 KIF11 KIF14 KIF18A KIF20A KIF2A KIF2C KIF4A KIFC1 KLC1 KLF13 KMT5B KNTC1 KPNA2 KRT19 KYNU LACTB2 LAGE3 LAPTM4A LDHA LDLR LGALS1 LGMN LIG1 LIPT1 LLGL2 LMAN1 LPCAT1 LRRC8B LSR LTBP4 LUC7L MACROH2A1 MAD2L1 MAP2K1 MAP2K3 MAP3K12 MAP3K9 MAP4 MAPK1 MAPK9 MARCHF5 MCM10 MCM2 MCM3 MCM4 MCM5 MCM6 MCM7 MED16 MEIS1 MELK MET MICALL2 MICB MIS18A MIS18BP1 MKI67 MPDU1 MRPL11 MRPL13 MRPL3 MRPL42 MRPS12 MRPS30 MSH2 MST1R MSX1 MT2A MTHFD1 MTHFD2 MTHFS MUC1 MYCBP MYH10 MYO1E MYO5C NAA50 NADK NAMPT NAPG NAXD NCAPG NCAPG2 NCAPH NCBP1 NCDN NCOA3 NDC1 NDC80 NDST2 NEIL3 NEK2 NETO2 NMD3 NOL12 NOP53 NPDC1 NQO1 NR2F1 NRAS NRXN2 NSD2 NSMF NUBP1 NUDT1 NUDT21 NUMA1 NUP210 NUP62CL NUP85 NUSAP1 NXT2 OAS3 OGG1 OIP5 ORAI3 ORC1 OSBPL2 OSBPL3 OSMR OSR2 OSTF1 OTUB2 OXSR1 P2RX5 P3H1 PALS1 PANX1 PAQR4 PARP1 PARVA PASK PBK PBXIP1 PCDH9 PCK2 PCLAF PCNA PDCD10 PDCD4 PDSS1 PDZD8 PEBP1 PEX13 PFDN6 PFKM PGK1 PGRMC2 PHF10 PHLDA1 PHLDA2 PIGA PIGZ PIK3CA PIMREG PIP4K2A PIP4K2B PKMYT1 PKP2 PLA2G4C PLAU PLCL2 PLCXD1 PLEK2 PLGRKT PLK3 PLK4 PLOD2 PLPP1 PLSCR1 PNO1 PNP PNPO POGZ POLA1 POLE3 POLQ POLR1G PPP3CB PPP4R3A PRC1 PRELID3B PRIM1 PSMA3 PSMA5 PSMA6 PSMA7 PSMB7 PSMB8 PSMB9 PSMC3 PSMD11 PSMD14 PSMD2 PSME2 PSMG1 PUDP PVR RAB5IF RABIF RACGAP1 RAD51 RAD51AP1 RAD51C RANBP1 RAPGEF3 RBM5 RBPJ RECQL4 RER1 RFC4 RFX5 RGL1 RGS10 RHOBTB1 RIDA RMDN3 RNASEH1 RNASEH2A RNF13 RNF19B RPL34 RPN1 RPN2 RRM1 RRM2 RSAD1 RUNX1 S100A6 SAFB2 SAMHD1 SAR1B SDHB SEC23B SEC31A SENP2 SERP1 SESN1 SETD1B SFMBT1 SGCE SGPL1 SH2D4A SHB SHCBP1 SIDT2 SIK1 SIVA1 SKA1 SKAP2 SLBP SLC16A3 SLC20A1 SLC25A40 SLC25A5 SLC26A6 SLC27A2 SLC31A1 SLC35A2 SLC35A3 SLC38A1 SMARCC2 SMC1A SMC4 SMPD1 SMTN SNAPC1 SNRNP25 SNRPB SNRPD1 SNRPG SOAT1 SOD2 SPAG5 SPC25 SPRING1 SPTSSA SRF SRPK1 STAT1 STIL STK17A STK17B STX18 STX2 STX7 SUOX SYNRG SYT11 TACC1 TAGLN2 TAP1 TBC1D22A TBX3 TDP1 TERF2IP TFDP1 TFDP2 TFE3 TFG TFRC TGFB1I1 TIGAR TIMELESS TIMM17B TIPIN TJP2 TM4SF1 TMCO1 TMEM106C TMEM14B TMEM165 TMEM185B TMEM231 TMEM8B TMEM97 TMPO TNFAIP1 TNFRSF10B TNKS TNS2 TOP1 TOP2A TOP6BL TOPBP1 TOR1B TRAF2 TRIOBP TRIP11 TRIP13 TROAP TSLIG2 TSPAN31 TSPYL2 TTC28 TTC3 TTK TUBG1 TUBGCP4 TXNIP TYMS UBE2C UBE2D3 UBE2S UBR7 UCHL5 UCK2 UMPS UNG UQCRB USP11 USP14 USPL1 VAPA VIM VPS28 VRK1 VRK2 WDHD1 WDR13 WDR6 WDR76 WFS1 XRCC4 YAP1 YPEL5 YWHAH YWHAZ ZCCHC24 ZFP36L2 ZNF165 ZNF20 ZNF202 ZNF443 ZNF516 ZNF862 ZSWIM8 ZWILCH ZWINT

Column: pone.0142229.s010.xls-JUN-GeneSymbol
Genes (92): ADAMTS1 ADIPOR1 ANXA3 ATF3 BACH1 BCL10 BMERB1 CALD1 CAP2 CAPN2 CASD1 CCN1 CHEK2 CISD1 CKS1B COPB2 CREB3L2 CSDC2 DDIT4 DDR1 DIAPH1 DTL DUSP10 EFNA1 EIF4E ENTPD7 ETFA GLI1 GLS GOT1 GPR87 GPX1 GSPT1 GYPC H2AC11 H2AC18 H2AC6 H2AC7 H2BC12 H2BC5 H4C8 HK2 IFI6 IGFBP6 IL4R ILF2 INTS7 ISG20 ITGA2 ITPKC JPT1 JUN KAT6B KRT19 LAMB3 LAPTM4A LTBP3 MAP2K3 MRPS11 MRPS30 MT2A NCBP1 NEK2 NR2F1 OAS1 OXSR1 PAK1 PDE2A PLAU PLEK2 PLOD2 PLS1 RAB5IF RPA3 RPN2 RRM2 S100A6 SERP1 SLC20A1 SP140L STAT5B TAGLN2 TFE3 TNFAIP1 TOM1L1 TOP6BL TUBG2 TXNIP VAMP5 VIM YAP1 ZSCAN26
